Gene lists read by software from the paper's tables and supplementary files (Rummagene). Names were converted to human gene symbols, whatever the organism studied; row order is not kept.

Genes (10): CD44, ENO1, JAK2, LDHA, POU5F1, SOX2, STAT1, TP53, UCHL3, USP44
Column: mmc1.pdf-0-Primary_antibodies

Genes (51): AARSD1, ACAA1, ACAT1, ACTR2, CAVIN1, CDC37, CTSD, DCTN2, DDI2, DNAJA1, DPF2, EIF4A1, GNA13, GOT1, HIBCH, HNRNPF, ILF2, IVD, KRT19, LAMP1, LANCL1, LYAR, MAP2K2, MAPK3, MAT2A, METAP1, MRPS9, NAP1L1, NELFE, OLA1, PA2G4, PDHA1, PGK1, POLDIP3, PRKAR2A, PSMC5, PSMC6, PSMD6, RAD23B, RBM17, RCC1, RPL3, SERBP1, SERPINB12, SERPINB3, SERPINH1, SF3B4, SH3GLB2, SMARCB1, SUCLG2, TARDBP
Column: mmc2.pdf-0-Protein_name

Genes (53): AAMP, ACP6, ACTL6A, ACTR3, AHCY, AP2M1, APMAP, BZW1, CALR, CRTAP, DDX39B, DLST, EIF4A3, EIF5, ENO1, ENO2, EXOSC9, GOT2, GSDMA, HNRNPH1, IDH1, KHDRBS1, KRT13, KRT17, KRT18, MRM3, MRPS5, NOB1, OAT, PAICS, PDIA6, PLIN3, PRRC1, PSMC1, PSMC2, PSMC3, PSMC4, PSMD11, RBBP7, RPL4, SCRN2, SF3A2, SNX6, SQSTM1, SSB, TES, TUBB, TUBB4A, TUFM, TXNDC5, UQCRC2, VPS4B, ZC3H15
Column: mmc2.pdf-1-LUC7L2

Genes (10): ACOT9, ADSS2, CPOX, EEF1A1, EEF1G, TRNT1, TUBA1B, TUBA4A, TUBB2A, TUBB6
Column: mmc2.pdf-2-TUBB4B

Paper: PMC12145010
